Paper: PMC7204058
Gene lists read by software from the paper's tables and supplementary files (Rummagene). Names were converted to human gene symbols, whatever the organism studied; row order is not kept.

Column: 12885_2020_6719_MOESM1_ESM.xlsx-CNV-genename; 12885_2020_6719_MOESM1_ESM.xlsx-CNV-genename_1
Caption: Initially, mRNA expression microarrays related to OS were downloaded from the GEO database [**1**]  Additional file 1
Genes (1086): AANAT AARS2 ABCC10 ABCF3 ACER2 ACOT1 ACOX1 ACP6 ACTB ACTG1 ADAM2 ADAMTS14 ADAMTSL1 ADAMTSL4 ADAP1 ADAR ADCK5 ADCY5 ADCY8 ADGRB1 ADGRF1 ADGRF4 ADGRF5 ADPRM ADRM1 AFMID AGAP4 AGO2 AHRR AIFM2 AIMP2 AK3 AKAP1 ALDH1L1 ALDH3A1 ALDH3A2 ALG3 ALOX12 ALOX5 ALPL ALYREF AMZ1 ANAPC11 ANAPC16 ANKFN1 ANKLE2 ANKRD27 ANKRD34A ANKRD35 ANP32E ANTXRL ANXA8 ANXA9 AP2M1 AP5Z1 APH1A APOBEC1 APTX AQP10 ARC ARHGAP22 ARHGDIA ARHGDIB ARL16 ARMC7 ARNT ART4 ASAH2 ASCC1 ASCC3 ASPSCR1 ATF7IP ATP5PD ATP8B2 B9D1 BAHCC1 BAIAP2 BCL2L14 BCL9 BICC1 BICRAL BIRC5 BMS1 BNC2 BNIPL BOLA1 BOP1 BORCS5 BRAT1 BRD10 BRD9 C10orf53 C10orf71 C17orf67 C19orf12 C1QA C1QB C1QC C1QTNF1 C1orf54 C1orf56 C3AR1 C3orf22 C6orf141 C8orf48 C9orf72 CA14 CAAP1 CAMK2N1 CAMK2N2 CANT1 CAPN11 CAPRIN2 CARD11 CARD14 CASKIN2 CATSPERQ CBX2 CBX4 CBX8 CCAR1 CCDC14 CCDC25 CCDC40 CCDC57 CCDC6 CCNE1 CCZ1B CD160 CD274 CD2AP CD300A CD300C CD300E CD300LB CD300LF CD7 CDA CDC37L1 CDC42 CDC42SE1 CDC5L CDK3 CDKN1B CDKN2A CDKN2B CDR2L CDRT15 CDRT4 CELA3A CELA3B CELF3 CELSR3 CENPQ CEP72 CER1 CERS2 CFAP100 CFAP141 CGN CHAD CHAT CHD1L CHMP6 CHRD CHRNA2 CHRNB2 CHST12 CHST13 CHST3 CHTOP CIART CISD1 CLCN2 CLEC4A CLEC4C CLIC5 CLPTM1L CLU CNPY3 CNTLN COIL COL13A1 COL7A1 COMMD5 COQ3 COX10 CPSF1 CRCT1 CREB3L4 CREBL2 CRIP3 CRISP1 CRISP2 CRISP3 CRNN CRTC2 CSGALNACT2 CSNK1D CTSK CTSS CUEDC1 CUL7 CXCL12 CYBC1 CYC1 CYGB CYP11B1 CYP11B2 CYP2W1 CYP39A1 CYTH1 CYTH3 DCXR DDIT4 DDOST DDX11 DDX21 DDX47 DDX50 DEFB114 DENND4B DENND4C DEPP1 DGAT1 DGKE DLK2 DMAC1 DMRT1 DMRT2 DMRT3 DMRTA1 DNAH17 DNAH9 DNAI2 DNAJB12 DNPH1 DOCK8 DPPA3 DPY19L3 DRC4 DUS1L DUSP16 DUSP4 DVL3 DYNLL2 ECE1 ECE2 ECM1 EEF1D EFHC1 EIF2AK1 EIF2B5 EIF3B EIF4A3 EIF4EBP2 EIF4G1 EIF4G3 ELAC2 ELAVL2 ELP3 EME1 EMP1 ENPP4 ENPP5 ENPP7 ENSA EPHA8 EPHX2 EPN2 EPX ERCC6 ERMP1 ESCO2 ETV6 EVPL EXOC3 EXOC7 EXOSC4 EXTL3 FAAP100 FADS6 FAM131A FAM13C FAM170B FAM174A FAM20C FAM234B FAM241B FAM43B FASN FBF1 FBXL18 FBXL6 FBXO16 FBXO39 FBXW10 FCGR1A FDXR FGF20 FLG FLG2 FMO5 FN3K FN3KRP FOCAD FOXH1 FOXJ1 FOXJ2 FOXK2 FOXO3B FREM1 FRMPD2 FSCN1 FSCN2 FXYD4 FZD3 GAA GALK1 GALR2 GATA5 GATAD2B GDF10 GDF2 GDF3 GET4 GFUS GGA3 GJA5 GJA8 GLCCI1 GLDC GLI4 GLIS3 GLO1 GLP1R GML GNA12 GNMT GOLGA3 GOLPH3L GPAA1 GPER1 GPR142 GPR146 GPR19 GPRC5A GPRC5C GPRC5D GPS1 GPT GRAP GRB2 GRIN2B GRIN2C GRINA GSDMD GSG1 GSTA1 GSTA2 GSTA3 GSTA4 GSTA5 GTPBP2 GUCY2C H2AC18 H2AC20 H2AC21 H2AJ H2BC18 H2BC21 H3-3B H3C15 H4C14 H4C16 HACD2 HACD4 HAS2 HAUS6 HAX1 HEBP1 HEG1 HEXD HGH1 HGS HID1 HJV HK1 HKDC1 HLF HNRNPF HORMAD1 HP1BP3 HRH3 HRNR HS3ST3A1 HS3ST3B1 HSF1 HSP90AB1 HSPG2 ICA1 IFNA1 IFNA10 IFNA13 IFNA14 IFNA16 IFNA17 IFNA2 IFNA21 IFNA4 IFNA5 IFNA6 IFNA7 IFNA8 IFNB1 IFNE IFNW1 IL17F IL33 IL6R ILF2 INSL4 INSL6 INTS15 INTS3 INTS9 IP6K2 IPMK IPO8 IQCE IRX2 IRX4 ITGA10 ITGB4 ITGB5 ITPKB IVL JAK2 JMJD6 JPT1 JRK JTB KALRN KANK1 KCNK5 KCNV2 KCTD2 KDELR2 KDM4C KIF13B KIF17 KIFBP KIFC2 KLC4 KLF15 KLHDC3 KLHL9 KLRC1 KPRP LAMA5 LCE1A LCE1B LCE1C LCE1D LCE1E LCE1F LCE2A LCE2B LCE2C LCE2D LCE3A LCE3B LCE3C LCE3D LCE3E LCE4A LCE5A LDLRAD2 LELP1 LFNG LGALS3BP LGALS9 LINGO2 LINGO4 LIX1L LLGL2 LMTK1 LPCAT1 LPO LRP6 LRRC14 LRRC18 LRRC20 LRRC24 LRRC45 LRRC59 LRRC73 LTAP1 LURAP1L LY6D LY6E LY6H LY6K LYNX1 LYPD2 LYSMD1 MACROH2A2 MAD1L1 MAD2L1BP MAF1 MAFA MAFG MAFK MANSC1 MAP2K1 MAP2K4 MAPK15 MAPK7 MAPK8 MC1R MCL1 MCM2 MCM3 MEA1 MED9 MEP1A MFAP4 MGAT5B MGP MICALL2 MICU3 MIF4GD MINDY1 MLANA MLLT11 MLLT3 MMD MMD2 MMP9 MMUT MPDZ MPO MRGBP MRM2 MROH8 MRPL12 MRPL14 MRPL2 MRPL27 MRPL36 MRPL38 MRPL58 MRPL9 MRPS18A MRPS21 MRPS23 MRPS7 MSI2 MSMB MSR1 MTAP MTMR11 MTMR4 MUC13 MUL1 MXRA7 MYH1 MYH13 MYH2 MYH3 MYH4 MYH8 MYLK MYO15B MYOCD NANOG NAPRT NARF NAT9 NBPF10 NBPF11 NBPF12 NBPF14 NBPF15 NBPF3 NBPF9 NCKIPSD NCOA4 NCR2 NDRG1 NDUFS6 NECAP1 NEUROG3 NFIB NFKBIE NFYA NHERF1 NKD2 NODAL NOG NOTUM NPB NPBWR2 NPFFR1 NPLOC4 NPR1 NPTX1 NRBP2 NT5C NT5M NTSR1 NUDT1 NUDT17 NUDT19 NUDT4B NUGGC NUP210L NUP85 NXPH1 OAZ3 OGDHL OPLAH OPN5 OR13A1 OR1A1 OR1A2 OR1D2 OR1D5 OR1E1 OR1E2 OR1G1 OR1R1 OR3A1 OR3A2 OR3A3 OR4D1 OR4D2 OR4K1 OR4K5 OSBPL11 OSBPL2 OTOP2 OTOP3 OTUD3 OTUD7B P2RX2 P4HB PALD1 PAPOLB PAQR8 PARG PARP10 PBK PCBD1 PCDH15 PCIF1 PCYT2 PDCD1LG2 PDCD5 PDCD6 PDCD7 PDE4DIP PDE6G PDE6H PDGFA PDIA5 PDZK1 PEMT PEX11B PEX6 PGBD3 PGK2 PGLYRP3 PGLYRP4 PHYHIPL PI4KB PIAS3 PINK1 PIP5K1A PLA2G2A PLA2G2D PLA2G2E PLA2G2F PLA2G5 PLA2G7 PLAA PLCB1 PLEC PLEKHF1 PLEKHO1 PLGRKT PLIN2 PLPP6 PMP22 PMS2 PNISR PNOC POGZ POLE POLH POLR1C POLR2H POLR3C POLR3GL POP4 PPA1 PPIAL4A PPP1R16A PPP1R27 PPP2R5D PRB3 PRDM7 PRDX1 PREX1 PRF1 PRH1 PRH2 PRKAB2 PRKAR1B PRPF3 PRPSAP1 PRPSAP2 PRR4 PRUNE1 PSAP PSCA PSIP1 PSMB4 PSMD2 PSMD4 PTCRA PTK2B PTK7 PTPRD PUF60 PUM3 PXMP2 PYCR1 PYCR3 QRICH2 RAB13 RAB37 RAB40B RAC1 RAC3 RANBP6 RASD1 RASGEF1A RASSF4 RBAK RBL1 RBM8A RBMX RBP3 RCAN2 RCL1 RECQL4 RECQL5 RERG RET RFNG RFX3 RFX5 RGS9BP RHAG RHBDF2 RHPN1 RIC1 RLN1 RLN2 RNF112 RNF115 RNF157 RNF213 RNF216 RNF43 ROPN1 ROPN1B RORC RPL38 RPL7L1 RPL8 RPN2 RPRD2 RPS27 RPS6 RPTN RPTOR RRAGA RRP36 RSPH9 RUNX2 RUSC2 S100A1 S100A10 S100A11 S100A12 S100A13 S100A14 S100A16 S100A2 S100A3 S100A4 S100A5 S100A6 S100A7 S100A7A S100A8 S100A9 SAP30BP SAR1A SAXO1 SAYSD1 SCARA3 SCARA5 SCNM1 SCO1 SCPEP1 SCRIB SCRT1 SDHA SDK1 SEC14L1 SEC22A SEC22B SECTM1 SELENBP1 SEMA5B SEMA6C SEPTIN4 SETDB1 SF3B4 SGCZ SGPL1 SGSH SH2D5 SHARPIN SHE SIRT7 SKI SLC12A7 SLC12A8 SLC16A3 SLC16A5 SLC16A9 SLC18A3 SLC1A1 SLC22A7 SLC24A2 SLC25A10 SLC25A19 SLC25A27 SLC26A11 SLC26A6 SLC27A3 SLC29A1 SLC29A3 SLC29A4 SLC2A14 SLC2A3 SLC33A2 SLC35B2 SLC38A12 SLC39A1 SLC39A4 SLC41A3 SLC52A2 SLC5A10 SLC6A18 SLC6A19 SLC6A3 SLC7A9 SLC9A3 SLCO4A1 SLCO4C1 SLURP1 SMARCA2 SMCP SNAPC3 SNAPIN SNTB1 SNX27 SNX4 SNX8 SOCS3 SPATA22 SPATA6L SPATC1 SPATS1 SPHK1 SPOCK2 SPRR1A SPRR1B SPRR2A SPRR2B SPRR2D SPRR2E SPRR2F SPRR2G SPRR3 SPRR4 SRF SRP68 SRSF1 SRSF2 ST6GALNAC1 ST6GALNAC2 ST8SIA4 STMN4 STOX1 STYK1 SUMO2 SUN1 SUPT3H SUPT4H1 SUPV3L1 SV2A SYNGR2 SYT15 TACR2 TARS2 TAS2R10 TAS2R13 TAS2R14 TAS2R19 TAS2R20 TAS2R31 TAS2R42 TAS2R43 TAS2R46 TAS2R50 TAS2R7 TAS2R8 TAS2R9 TBATA TBC1D16 TCF25 TCHH TCHHL1 TDRD10 TDRD12 TDRD6 TDRKH TEKT1 TEKT3 TEPSIN TERT TFAM THEM4 THEM5 THEM6 THPO TIGD5 TIMM23 TIMP2 TIPE2 TJAP1 TK1 TMC6 TMC8 TMEM14A TMEM273 TMEM63B TMEM89 TMEM92 TMEM94 TMOD4 TMTC1 TNFRSF21 TNRC6C TONSL TOP1MT TPD52L3 TPM3 TPPP TRAM2 TREM1 TREM2 TREML1 TREML2 TREML4 TRIM25 TRIM35 TRIM47 TRIM65 TRIP13 TSEN54 TSNARE1 TSPAN10 TSPAN11 TSPAN15 TSPOAP1 TTBK1 TTC39B TTYH2 TTYH3 TUBB3 TUFT1 TUSC1 TUSC3 TVP23B TXNIP TYRP1 TYSND1 UBALD2 UBAP2L UBE2D1 UBE2O UBE2Q1 UBTD1 UBXN10 UCN2 UHRF2 ULK2 UMPS UNC13B UNC13D UNC5B UNK UQCRC1 UQCRFS1 URI1 UROC1 USH1G USP36 USP42 USP45 USP48 UTS2R VEZF1 VLDLR VPS26A VPS28 VPS45 VPS72 VSIR VSTM4 WASHC2A WASHC2C WBP11 WBP2 WDFY4 WDR45B WDR70 WDR97 WIPI2 WNT4 XAF1 XPO5 XYLT2 YBX3 YIPF3 YWHAE ZACN ZBTB40 ZC3H3 ZDHHC11 ZDHHC21 ZDHHC4 ZFAND2A ZFAND4 ZFP41 ZFTRAF1 ZHX2 ZNF12 ZNF148 ZNF18 ZNF22 ZNF239 ZNF318 ZNF32 ZNF335 ZNF33B ZNF34 ZNF395 ZNF485 ZNF488 ZNF507 ZNF517 ZNF623 ZNF687 ZNF696 ZNF7 ZNF705A ZNF707 ZXDC

Column: 12885_2020_6719_MOESM1_ESM.xlsx-TF-TF
Caption: Initially, mRNA expression microarrays related to OS were downloaded from the GEO database [**1**]  Additional file 1
Genes (58): ATF3 BATF BCL11A BCL3 BCLAF1 CEBPB CTCF E2F1 E2F4 E2F6 EBF1 EGR1 ELF1 ELK4 EP300 ESR1 ETS1 FOS FOSL1 FOXA1 FOXA2 GABPA GATA2 GATA3 HDAC2 HNF4A IRF1 IRF4 JUN MEF2A MEF2C MYC NFE2 NFKB1 NFYA NR3C1 PAX5 PBX3 POU2F2 POU5F1 RAD21 REST RXRA SIX5 SP1 SPI1 SRF STAT1 STAT3 TAL1 TBP TCF12 TFAP2A USF1 USF2 YY1 ZBTB33 ZEB1
